Paper: PMC3919666
Source: Rummagene, which extracts columns of genes from supplementary tables. Genes are given as human symbols even where the study used another organism, and not in the table's order.

Column: v1.xml-Table_3-Gene
Genes (19): MTOR NLRP1 IL12RB2 NR4A1 SYNJ2 TNFSF4 GZMB CSF1R C1QTNF2 PRKCE ZAP70 SLAMF7 FGF14 GZMH MAPK9 IL10RB ACVR1B PRKCQ ETS1

Column: v1.xml-Table_4-Gene
Genes (12): NR4A2 INSL3 TLR2 MAP2K2 NR3C1 BCL2 TP53 NR4A1 MEF2A RPS6KA1 MEF2D SRC
